Paper: PMC6335968
Gene lists read by software from the paper's tables and supplementary files (Rummagene). Names were converted to human gene symbols, whatever the organism studied; row order is not kept.

Column: v1.xml-Table_2-Potential_Breakpoints_Identified_in_CNA_data
Genes (5): BCOR, ETV6, FAM76B, NTRK3, PLSCR4
